Paper: PMC13681629
Gene lists read by software from the paper's tables and supplementary files (Rummagene). Names were converted to human gene symbols, whatever the organism studied; row order is not kept.

Column: mmc2.xlsx-Supplementary_table_7-Unnamed_4
Genes (89): ACOT11, ADAM19, ADNP2, AFF3, AIF1, AMT, ANKRD28, ATCAY, BCAS3, BTBD9, CCDC88C, CDX1, CEP112, CHD1L, CHD2, CHLSN, CHRDL2, CNTN4, CTIF, CTNNA2, CUBN, DAG1, DGKB, DOCK9, DSCAM, FADS1, FADS2, GINM1, GJA3, GJB2, GLIS3, HLA-A, HLA-B, HLA-DOA, HLA-DPA1, HLA-DPB1, HLA-F, IL18RAP, IRF2BPL, KATNA1, LATS1, LILRA3, LRP11, LTBP2, MBOAT7, MICA, MICAL3, MOG, MTHFR, MUC4, MYRF, NEDD9, PCMT1, PCSK6, PDE1C, PRDM16, PRRC2A, PTPRM, RHOA, RORC, SDF4, SGF29, SLC12A2, SLC15A1, SLC25A31, SLC52A3, STING1, SULT1A1, SULT1A2, SYNDIG1, TCTA, TDRKH, TMCO4, TMEM258, TNIP1, TRAM2, TRIM10, TRIM40, TRIM44, TRIM69, TRPC4, TSC22D2, TSEN34, UMAD1, VARS2, ZC3H12D, ZFR2, ZNF536, ZYG11A

Column: mmc2.xlsx-Supplementary_table_8-Unnamed_4
Genes (93): ABCA4, ABCG5, ACOXL, ACTN1, AGER, AGPAT1, AHSA1, AK5, ANKS1B, ARGFX, BACH2, BBX, BCAS3, BTNL2, CACNA1G, CCDC148, CCHCR1, CCT5, CDCP1, CDH13, CHST3, CLEC3B, COL26A1, COL7A1, CRB1, DAPK2, DAPL1, DCC, DCST1, DCST2, DDR1, DDX60L, DENND1A, EDAR, FBN2, FBXO40, FHIT, FHOD3, FOXP1, GAB1, GRM1, GRM3, GRM8, GTF2H4, H1-6, HLA-A, HLA-B, HLA-C, HLA-DOB, IFRD1, INPP4B, IP6K3, IVD, KCNN3, LIPC, LRRC55, MCC, MDC1, MICB, MTMR7, MUC22, MUCL3, MYCBPAP, MYOF, NOTCH4, OR9Q1, PBX2, PIGZ, PLB1, PLEKHH2, PLEKHO2, PRKG1, PRSS16, RARB, RCBTB1, REG4, SERPINI1, SLC44A5, SPOCK2, ST6GALNAC3, SULT1C4, TAP2, TEC, THRB, TMEM231, TRIM40, TRPM1, TSBP1, TTLL9, UQCC2, XKR6, XKR7, XYLT1

Column: mmc2.xlsx-Supplementary_table_9-Unnamed_4
Genes (53): ABCA6, ABCC11, ADAM10, BBX, CDH13, CENPE, CNTN5, CSMD1, DAGLA, DCST1, DTNB, FANCA, FER, FNDC1, FOXK1, FOXP1, FXYD2, FXYD6-FXYD2, GALNT13, GJB2, GPR158, GRIA1, INCENP, INPP4B, KCNIP4, KCNT1, KIRREL3, KRT14, LONP2, MGST1, MMP16, MMS22L, MYO3B, MYRF, MYT1L, NCKAP1L, NOL4L, NOTCH1, NRXN1, PIKFYVE, RBFOX1, RBM20, SLC7A5, SLC9A4, SLIT3, TBC1D1, TEAD1, THSD4, TPK1, UNC79, ZMYM4, ZNF276, ZNF536

Column: mmc2.xlsx-Supplementary_table_10-Unnamed_4
Genes (62): ADAM19, ADAMTS17, ANKRD28, BTBD9, CDH13, CDX1, CHD2, CR1, CSRNP3, CTIF, DAGLA, DOCK1, DOCK9, FADS1, FADS2, FRMD4B, FXR1, GJA3, GJB2, HLA-DPA1, HLA-DPB1, HLA-DRB1, IRF2BPL, L3MBTL2, LILRA3, LONP2, LTBP2, MBOAT7, MICA, MTHFR, MUC4, MYRF, NALF1, PCSK6, PDE1C, PRDM16, PSORS1C1, PSORS1C2, PTPRJ, RBM20, RNF182, RORC, SDF4, SLC12A2, SLC15A1, SLC52A3, SULT1A1, SULT1A2, TDRKH, TFPI, TLR1, TMCO4, TMEM258, TMEM63B, TRAPPC9, TRIM10, TRIM44, TSC22D2, TSEN34, VARS2, ZC3H12D, ZFR2

Column: mmc2.xlsx-Supplementary_table_11-Unnamed_4
Genes (60): ACO2, ANKRD28, BLNK, CAMKMT, CHD1L, CMIP, CR1, DLGAP2, DOCK9, EEF2K, FADS1, FADS2, FOXA3, FRMD4B, GJA3, GJB2, GRB2, GRID1, HECW1, HLA-DPA1, HLA-DPB1, HLA-DRB1, HMCN2, IQCJ-SCHIP1, L1TD1, LILRA3, LRRC4C, LTBP1, MBNL1, MTHFR, MYB, MYRF, OCA2, PCNX1, PCSK6, PDYN, PSTPIP1, RALGPS1, RANGAP1, RNF182, SCHIP1, SLC22A4, SLC36A3, SLC52A3, SREBF2, SULT1A1, SULT1E1, TCF20, TENM2, TMEM258, TMEM63B, TOB2, TRIM10, TRIM39, TRIM39-RPP21, TRIM9, TSBP1, TSC22D2, XKR9, ZC3H7B

Column: mmc2.xlsx-Supplementary_table_14-Unnamed_1
Genes (8): CR1, GJB2, INCENP, MTHFR, PTPRJ, SLC52A3, SULT1A1, TFPI

Column: mmc2.xlsx-Supplementary_table_14-Unnamed_4
Genes (9): CR1, GJB2, INCENP, MMS22L, MTHFR, PTPRJ, SLC52A3, SULT1A1, TFPI
